Paper: PMC7683538
Gene lists read by software from the paper's tables and supplementary files (Rummagene). Names were converted to human gene symbols, whatever the organism studied; row order is not kept.

Column: 41598_2020_77274_MOESM2_ESM.xlsx-Table_2-Unnamed_7
Caption: Two 8-plex LC–MS/MS shotgun tests (labeled iTRAQ-**1**)  Supplementary Information 2. Supplementary Fig. 1. Western blotting technical conditions. (A) Human iPSC SMC; (B) Human aortic tissue Data in support to Fig. 4
Genes (214): ACLY, ACTG1, ACTN1, ACTN4, ACTR1A, ACTR2, ACTR3, ALB, ALDOA, AMOT, ANXA1, ANXA2, ANXA5, ANXA6, APRT, ARCN1, ARF4, ARL6IP5, ARPC2, ARPC4, ATP2A2, ATP5F1A, ATP5F1B, ATP5MF, CALR, CANX, CAP1, CAPZB, CAV1, CCT3, CCT4, CCT7, CCT8, CD59, CFL1, CKAP4, CLTC, COL1A1, COTL1, CPNE7, CS, CTSB, CTSD, CYB5R3, DDX17, DDX5, DNAH5, DNAH8, DYNC1H1, EEF1A1, EEF1G, EEF2, ENO1, EZR, FKBP10, FLNA, FLNB, FLNC, FN1, FSCN1, GANAB, GAPDH, GNB4, GSTO1, GSTP1, H2AC1, H2BC10, H4C9, HADHB, HK1, HNRNPA1, HNRNPA2B1, HNRNPC, HNRNPH1, HNRNPK, HNRNPR, HNRNPU, HSD17B10, HSP90AA1, HSP90AB1, HSP90B1, HSPA1A, HSPA8, HSPA9, HSPB1, HSPD1, HYOU1, IL25, ILF3, IMMT, ITGAV, ITGB1, KPNB1, KRT1, KRT10, KRT18, KRT19, KRT2, KRT6B, KRT8, KRT9, LAMC1, LAMP2, LDHA, LDHB, LGALS1, LMAN1, LMNA, MAP1LC3A, MATR3, MDH1, MDH2, MIF, MMP2, MRC2, MSN, MYH10, MYH9, NAA25, NDUFV2, NES, NME1, NME2, NPM1, P4HA1, P4HB, PABPC1, PCYOX1, PDIA3, PDIA4, PDIA6, PFKP, PFN1, PGAM1, PGD, PGRMC2, PHB1, PHB2, PHGDH, PKM, PLD3, PLS3, PPIA, PPIB, PRDX1, PRDX2, PRDX4, PRDX6, PRKDC, PSMA6, RAB11B, RAB4A, RAB5A, RAB6A, RAB7A, RACK1, RPL12, RPL18, RPL18A, RPL27, RPL5, RPL7, RPL7A, RPN1, RPN2, RPS13, RPS16, RPS19, RPS27A, RPS3, RPS3A, RPS4X, RPS5, RPS7, RPS8, RPS9, RPSA, RRAS, RRBP1, RTN4, SCARB2, SERPINH1, SLC25A5, SLC2A1, SLC3A2, SND1, SPTAN1, SPTBN1, STRAP, STT3A, TAGLN, TAGLN2, TARS1, TCP1, TKT, TMED10, TMED7, TMEM109, TPI1, TPM3, TUFM, TXNDC5, UBA1, USP14, VCL, VCP, VIM, WDR76, XRCC5, XRCC6, YWHAE, YWHAG, YWHAQ, YWHAZ
